Paper: PMC11671370
Gene lists read by software from the paper's tables and supplementary files (Rummagene). Names were converted to human gene symbols, whatever the organism studied; row order is not kept.

Column: fonc-14-1488730.nxml-Table_1-Regulators
Genes (5): DENR, TFAP2A, FAT4, SPOP, YY1
